Paper: PMC10163041
Gene lists read by software from the paper's tables and supplementary files (Rummagene). Names were converted to human gene symbols, whatever the organism studied; row order is not kept.

Column: 41598_2023_Article_33337.nxml--Gene_symbol; 41598_2023_Article_33337.nxml--Gene_name_via_NCBI
Caption: hypersensitization induced by capsaicin and menthol, pointed to d = 13 molecular targets (Table **2**)  Molecular sensors of mechanical pain for which no positive evidence was found that they also transmit thermal nociception, or for which negative evidence has been found with respect to an involvement in thermal nociceptionASIC1ASIC2ASIC3CACNA1CFXYD2GRIN1HCN2KCNJ8P2RY6PIEZO1PIEZO2SCNN1AKCNMA1
Genes (13): FXYD2, CACNA1C, HCN2, ASIC1, GRIN1, PIEZO2, KCNMA1, P2RY6, SCNN1A, PIEZO1, ASIC3, ASIC2, KCNJ8
